Paper: PMC7937231
Source: Rummagene, which extracts columns of genes from supplementary tables. Genes are given as human symbols even where the study used another organism, and not in the table's order.

Column: 13567_2021_912_MOESM11_ESM.xlsx-A_CoPS_vs_H-Unnamed_1
Caption: in Additional file 10, with full target gene names being given in Additional file **11**  Additional file 11. Four tables containing the abbreviations and full names of the genes contained in the tables in Additional file 9 (KEGG pathways and GO categories)
Genes (92): ABCA2, ACTB, ACTG1, ADAM10, ADAM17, AP1G2, AP2B1, AP3S1, AP4B1, ARAP2, ARF3, ARPC1B, ARPC5, ARPC5L, ARSB, ATP6V0E1, ATP6V1B2, ATP6V1D, ATP6V1E1, ATP6V1F, ATP6V1G1, ATP6V1H, BTRC, CAV1, CBL, CD164, CD44, CHMP7, CHUK, CLTC, CRK, CRKL, CTSC, CTSD, CXCL8, CYTH2, DAB2, DIAPH1, DNM2, EGFR, ELMO2, FGFR3, GM2A, GNS, GRK2, HBEGF, HEXB, HGSNAT, HLA-E, HSPA1A, IDS, IL2RB, ITGA5, ITGB1, M6PR, MAP3K14, MAPK1, MAPK14, MAPK8, MAPK9, MET, NAGA, NEDD4L, NFKB1, NFKBIB, PAK1, PDGFRA, PFN1, PIK3CB, PIP5K1C, PRKCI, PSAP, RAB4A, RAC1, RHOA, RNF41, SEPTIN11, SEPTIN8, SGSH, SH3KBP1, SHC1, SLC17A5, SMAD2, SORT1, TGFBR1, TJP1, VCL, VPS45, VPS4A, WASF1, WASL, WWP1

Column: 13567_2021_912_MOESM11_ESM.xlsx-B_CoPS_vs_H-Unnamed_1
Genes (92): ACTB, ACTG1, ACTN2, ADAM10, ADAM9, AHI1, ALS2, APC, ARPC5, B2M, BICD2, BRK1, CCNT2, CDH13, CDH2, CDH6, CDIP1, CLU, CSNK2A2, CTNND1, CXADR, DDR1, DLG1, DUSP22, DUSP4, E2F1, E2F7, ERAP1, ESPL1, ESR1, FEM1B, FERMT2, FHL2, FLNC, FOS, FZD5, FZD7, GABBR1, GLG1, GLRX2, GSDME, GSK3B, HBEGF, IL1RAP, IRS2, ITGB1, ITGB4, KRT14, LAMA5, MOV10, NFKB1, PDCD4, PDE4B, PDGFRA, PELI1, PFN1, PHLPP2, PIP5K1C, PLEC, PLXNA2, POLR3D, PRKCA, PRKCI, PRLR, PTPRK, PVR, RAB2B, RAB4A, RBCK1, RTN4, SIGMAR1, SLK, SMAD3, SNAI2, SOX4, STK17A, TAB1, TAOK2, TAOK3, TCF3, TESK2, TGFBR1, TLN2, TNFRSF11B, TNFSF4, TRIB3, TRIM11, UBE2Z, VAPB, WIPF2, YWHAH, ZMAT3

Column: 13567_2021_912_MOESM11_ESM.xlsx-C_CoNS_vs_H-Unnamed_1
Genes (91): ACTB, ACTG1, ARPC1B, ARPC3, ARPC5, BCL2, BIRC3, BTRC, CAPN2, CAV1, CAV2, CBL, CCND1, CCND2, CD2AP, CD44, CDH1, CLTC, COL1A1, COL3A1, COL4A2, COL5A1, COL6A1, CREBBP, CSNK2A2, CTNNA1, DAG1, DIAPH1, DNM2, EGFR, ELMO2, EP300, FER, FGFR1, FLNA, FN1, GSK3B, HBS1L, IGF1R, IQGAP1, ITGA3, ITGA5, ITGAV, ITGB1, ITGB8, JUN, LAMA1, LAMC1, LAMC2, LMO7, MAP3K7, MAPK1, MAPK14, MAPK8, MAPK9, MET, NECTIN2, NFKB1, NFKBIB, PAK2, PDGFC, PDGFRA, PFN1, PIK3CB, PPP1CC, PRKCA, PTEN, PTPN1, RAC1, ROCK2, SDC1, SDC4, SEPTIN11, SEPTIN3, SHC1, SMAD2, SMAD3, SNAI1, SNAI2, SOS1, THBS1, THBS2, TJP1, TLN1, VCL, VEGFA, WASF1, WASF3, WASL, XIAP, YES1

Column: 13567_2021_912_MOESM11_ESM.xlsx-D_CoNS_vs_H-Unnamed_1
Genes (127): ACKR3, ACTB, ADAM10, ADAR, ADGRL2, AGO3, AKR1B10, ANKRD17, ANPEP, AP2B1, ARF1, ARL6IP5, ARPC5, B2M, B9D1, BNIP3, CALM1, CALM3, CANX, CASP3, CAV1, CCNH, CD59, CD80, CDK7, CEBPB, CEBPG, COL12A1, COL5A1, COL6A1, CREBBP, CRTC3, CTSD, DDR1, DDX39B, EIF4G1, ELOC, ESR1, FHL2, FZD7, G3BP1, GLG1, GSK3B, H2BC12, HAS2, HBEGF, HIPK2, HMGA1, HNF4A, HNRNPA1, HSPA8, IFI30, IL1R1, IL1RAP, INPPL1, IQGAP1, IRF4, IRF9, IRS2, ITGA3, ITGA5, ITGAV, ITGB1, KDM4A, KIF2A, LGR4, MAPK7, MAVS, MMP3, NFKB1, NFKBIA, NID2, NUP153, NUP210, NUP85, PACS1, PCSK5, PDE4B, PDGFRA, PELI1, PHLPP2, PIK3CB, PIK3R4, PLEC, PLXNB2, POLR2A, POLR2C, PRKCA, PRKCQ, PRLR, PSMD3, PTK7, RPL3, RPL37, RPS16, RPS23, RRAGA, SERPINE1, SLC25A5, SLC7A6, SMAD3, SOX4, SPARC, SRCAP, STAT3, TAB1, TAF10, TBC1D20, TCF3, THBS1, TIMP2, TNFRSF11B, TNPO1, TNRC6B, TRIB3, TRIM23, TUBB, UBA52, UBB, UBC, UBP1, USP6NL, VAPB, VCAM1, WIPF2, YWHAE, ZMYND11
